Paper: PMC4286946
Gene lists read by software from the paper's tables and supplementary files (Rummagene). Names were converted to human gene symbols, whatever the organism studied; row order is not kept.

Column: 12864_2014_Article_6778.pdf-11-Associated
Genes (14): ADK APOA1 FOXD2 LRP8 MYO1A NLGN1 PLLP RAP2B RASSF2 RGN SLC6A2 VAMP7 VDR ZNF302
